Paper: PMC2892941
Source: Rummagene, which extracts columns of genes from supplementary tables. Genes are given as human symbols even where the study used another organism, and not in the table's order.

Column: awq130.nxml--Closest_gene
Caption: for SNPs with P-values below 5 × 10−5 in both analyses are shown in **Table 3**  SNPs with P < 5 × 10−5 both in Cochran–Mantel–Haenszel and logistic regression testsAL132875.2ADCY9ZNF385DPRKCBMOGAT1CTNNA3AL683887.1GALNT13
Genes (6): CTNNA3, MOGAT1, PRKCB, GALNT13, ZNF385D, ADCY9
